Paper: PMC11982965
Gene lists read by software from the paper's tables and supplementary files (Rummagene). Names were converted to human gene symbols, whatever the organism studied; row order is not kept.

Column: main.nxml-Table_1-Gene_name
Genes (10): DGAT1, ACACB, DGAT2, CPT2, ACACA, CPT1A, GAPDH, LIPE, HMGCR, PLA2G2F
